Paper: PMC8665414
Gene lists read by software from the paper's tables and supplementary files (Rummagene). Names were converted to human gene symbols, whatever the organism studied; row order is not kept.

Column: NIHMS1760956-supplement-4.xlsx-C_-_RSA_Essential-Essential_Druggable_Genome; NIHMS1760956-supplement-4.xlsx-C_-_RSA_Essential-Unnamed_6; NIHMS1760956-supplement-4.xlsx-C_-_RSA_Essential-Unnamed_11; NIHMS1760956-supplement-4.xlsx-D_-_RSA_ERKi_sensitizers-ERKi_Sensitizer_Druggable_Genome_Screen; NIHMS1760956-supplement-4.xlsx-D_-_RSA_ERKi_sensitizers-Unnamed_5; and 2 more
Caption: was generated for these analyses. CRISPR-Cas9 RSA and LogP values can be found in **Table S3**
Genes (2383): A1CF AAK1 AANAT ABAT ABCB1 ABCC1 ABCC2 ABCG2 ABL1 ABL2 ACACA ACAT1 ACE ACHE ACLY ACTA2 ACTB ACTL6A ACTL6B ACTR5 ACTR6 ACTR8 ACVR1 ACVR1B ACVR1C ACVR2A ACVR2B ACVRL1 ADA ADCK1 ADCK2 ADCK5 ADGRA2 ADH1A ADH1B ADK ADORA1 ADORA2A ADORA2B ADPGK ADRA1A ADRA1B ADRA1D ADRA2A ADRA2B ADRA2C ADRB1 ADRB2 ADSS2 AEBP1 AGK AGTR1 AHCTF1 AIRE AJUBA AK1 AK2 AK3 AK4 AK5 AK7 AK8 AK9 AKAP1 AKAP13 AKAP8 AKAP9 AKNA AKT1 AKT2 AKT3 ALDH18A1 ALDH2 ALG1 ALG13 ALK ALKBH1 ALKBH2 ALKBH3 ALOX5 ALPG ALPK1 ALPK2 ALPK3 ALYREF AMHR2 AMY2A ANKK1 ANP32E ANXA1 APBB1 APC APEX1 APEX2 APP APTX AR ARAF ARCN1 ARFRP1 ARID1A ARID1B ARID2 ARID3B ARID4A ARID4B ARID5A ARID5B ARL6IP4 ARRB1 ART1 ART3 ART4 ART5 ASF1A ASF1B ASH1L ASH2L ASPNAT ASXL1 ASXL3 ATAD2B ATE1 ATF7IP ATF7IP2 ATM ATP1A1 ATP23 ATP2C1 ATP4A ATP4B ATP5F1D ATR ATRIP ATRX ATXN3 ATXN7 AURKA AURKB AURKC AVEN AVP AVPR1A AVPR1B AVPR2 AXL B4GALT3 BAALC BAD BAHD1 BANF2 BAP1 BARD1 BAZ1A BAZ1B BAZ2A BAZ2B BCHE BCKDK BCL2 BCL2A1 BCL2L1 BCL2L2 BCL6 BCOR BCORL1 BCR BDH1 BDKRB2 BDP1 BEGAIN BHLHE23 BLK BLM BLTP3A BLTP3B BMI1 BMP2K BMPR1A BMPR1B BMPR2 BMX BPTF BRAF BRCA1 BRCA2 BRCC3 BRD1 BRD2 BRD3 BRD4 BRD7 BRD8 BRD9 BRDT BRINP3 BRIP1 BRPF1 BRPF3 BRSK1 BRSK2 BRWD1 BRWD3 BTAF1 BTG2 BTK BUB1 BUB1B C1QA C5 CA1 CA12 CA2 CA4 CAB39 CACNA1A CACNA1B CACNA1C CACNA1D CACNA1F CACNA1G CACNA1H CACNA1I CACNA1S CACNA2D1 CACNA2D2 CACNB1 CACNB2 CACNB3 CACNB4 CACNG1 CAD CALM1 CALM2 CALY CAMK1 CAMK1D CAMK1G CAMK2A CAMK2B CAMK2D CAMK2G CAMK4 CAMKK1 CAMKK2 CAMKV CAND1 CARD11 CARM1 CASK CASR CASS4 CBFB CBL CBX1 CBX2 CBX4 CBX5 CBX6 CBX7 CBX8 CCKAR CCKBR CCL2 CCL3 CCL5 CCL8 CCN5 CCN6 CCNA1 CCNB1 CCND1 CCND2 CCND3 CCNE1 CCNH CCNO CCR5 CCT3 CCT4 CCT6A CCT7 CD1A CD2 CD22 CD33 CD34 CD3E CD52 CD79A CD79B CD80 CD86 CDA CDC37 CDC40 CDC42 CDC42BPA CDC42BPB CDC42BPG CDC5L CDC7 CDC73 CDCP2 CDH1 CDK1 CDK10 CDK11A CDK12 CDK13 CDK14 CDK15 CDK16 CDK17 CDK18 CDK19 CDK2 CDK20 CDK2AP1 CDK3 CDK4 CDK5 CDK5R1 CDK6 CDK7 CDK8 CDK9 CDKL1 CDKL2 CDKL3 CDKL4 CDKL5 CDKN1A CDKN1B CDKN2A CDKN2B CDKN2C CDKN2D CDYL CDYL2 CEACAM1 CEBPA CEBPG CELA3B CENPA CENPB CENPC CENPH CENPI CENPL CENPM CENPN CENPO CENPU CENPW CEP43 CERK CERKL CERT1 CETN2 CHAF1A CHAT CHD1 CHD2 CHD3 CHD4 CHD5 CHD6 CHD7 CHD8 CHD9 CHEK1 CHEK2 CHKA CHKB CHMP2A CHRAC1 CHRM1 CHRM2 CHRM3 CHRM4 CHRM5 CHRNA10 CHRNA2 CHRNA4 CHRNA7 CHRNA9 CHRNB2 CHUK CIB1 CIC CILK1 CIT CKB CKM CKMT1A CKMT1B CKMT2 CKS1B CLCN2 CLCNKA CLK1 CLK2 CLK3 CLK4 CLP1 CLSPN CLTC CMPK1 CMPK2 CNKSR1 CNR1 CNR2 CNTLN COASY COL1A1 COL1A2 COL2A1 COL3A1 COMT COPA COPB1 COPS4 COPS6 COPS8 COPZ1 COQ8A COQ8B CORO2A COX6A1 CPA4 CPNE3 CPT1A CPT2 CRAMP1 CREBBP CRIM1 CRKL CS CSF1R CSF2RA CSF2RB CSF3R CSK CSNK1A1 CSNK1A1L CSNK1D CSNK1E CSNK1G1 CSNK1G2 CSNK1G3 CSNK2A1 CSNK2A2 CSNK2B CSTF2T CTBP1 CTBP2 CTCF CTNNA1 CTNNB1 CXCR4 CXXC1 CYP11A1 CYP11B1 CYP19A1 CYP2A13 CYP2B6 CYP2C19 CYP3A7 CYSLTR1 DACT3 DAPK1 DAPK2 DAPK3 DAXX DCAKD DCK DCLK1 DCLK2 DCLK3 DCLRE1A DCLRE1B DCLRE1C DDB1 DDB2 DDC DDR1 DDR2 DDX1 DDX18 DDX23 DDX46 DEF8 DGKA DGKB DGKD DGKE DGKG DGKH DGKI DGKQ DGKZ DGUOK DHFR DHODH DHX32 DHX9 DIDO1 DLG1 DLG2 DLG3 DMAP1 DMPK DMRT1 DNAJC1 DNMT1 DNMT3A DNMT3B DOLK DOT1L DPEP1 DPF1 DPF2 DPF3 DPP4 DPY30 DR1 DRD1 DRD2 DRD3 DRD4 DRD5 DSTYK DTX1 DTX2 DTX3L DTYMK DUT DVL1 DVL2 DVL3 DYNC1H1 DYNC1I2 DYRK1A DYRK1B DYRK2 DYRK3 DYRK4 E2F3 EDNRA EDNRB EED EEF1A2 EEF2K EFEMP1 EFNA3 EFNA4 EFNB3 EGFR EGR3 EHMT1 EHMT2 EIF1AX EIF2AK1 EIF2AK2 EIF2AK3 EIF2AK4 EIF2B4 EIF3B EIF3F EIF3G EIF3I EIF4A2 EIF4EBP1 ELANE ELF3 ELP1 ELP3 EMSY ENC1 ENG ENO1 ENO3 ENY2 EP300 EP400 EPAS1 EPC1 EPC2 EPGN EPHA1 EPHA10 EPHA2 EPHA3 EPHA4 EPHA5 EPHA6 EPHA7 EPHA8 EPHB1 EPHB2 EPHB3 EPHB4 EPHB6 EPOR EPS8 EPS8L1 ERBB2 ERBB3 ERBB4 ERCC1 ERCC2 ERCC3 ERCC4 ERCC5 ERCC6 ERCC6L ERCC6L2 ERCC8 ERG ERH ERN1 ERN2 ESCO1 ESCO2 ESPL1 ESR1 ESR2 ESRRB ETF1 ETNK1 ETNK2 ETV1 ETV3 ETV4 ETV5 ETV6 EWSR1 EXO1 EXOSC10 EYA1 EYA2 EYA3 EZH1 EZH2 F10 F2 F5 F8 F9 FAAP100 FAAP24 FAM171B FAM20B FAM20C FANCA FANCB FANCC FANCD2 FANCE FANCF FANCG FANCI FANCL FANCM FASN FASTK FASTKD1 FASTKD2 FASTKD3 FASTKD4 FASTKD5 FBH1 FBP1 FBP2 FBXL19 FBXO11 FBXW7 FCER1A FCER1G FCSK FDPS FEN1 FER FES FGF1 FGF10 FGF14 FGF19 FGF2 FGF23 FGF3 FGF4 FGF6 FGFR1 FGFR2 FGFR3 FGFR4 FGFRL1 FGGY FGR FH FICD FKBP1A FLT1 FLT3 FLT4 FN3K FN3KRP FOLH1 FOXA1 FOXA2 FOXD4L3 FOXL2 FOXM1 FOXP3 FPGT-TNNI3K FRK FSHR FTSJ3 FXR2 FXYD2 FYN G2E3 G6PD GAA GABBR1 GABBR2 GABRA1 GABRA2 GABRA3 GABRA4 GABRA5 GABRA6 GABRB1 GABRB2 GABRB3 GABRD GABRE GABRG1 GABRG2 GABRG3 GABRP GABRQ GABRR1 GABRR2 GADD45A GADD45G GAK GALK1 GALK2 GALR1 GAPDH GART GATA1 GATA2 GATA3 GATA4 GATA5 GATA6 GATAD1 GATAD2A GATAD2B GCGR GCK GCKR GFI1B GFRA4 GGCX GHR GHRHR GID4 GK GK2 GK5 GKAP1 GLI1 GLI2 GLI3 GLP1R GLRA1 GLRA2 GLRA3 GLS GLYAT GLYCTK GLYR1 GMPS GNA11 GNA13 GNAQ GNAS GNE GNPNAT1 GNRHR GPI GPR31 GPS2 GRB2 GRIA1 GRIA2 GRIK1 GRIK2 GRIN1 GRIN2A GRIN2B GRIN2D GRIN3A GRIN3B GRK2 GRK3 GRK4 GRK5 GRK6 GRK7 GRM6 GSK3A GSK3B GSR GTF2H1 GTF2H2 GTF2H3 GTF2H4 GTF2H5 GTF2I GTF3C2 GTF3C4 GUCY2C GUCY2D GUCY2F GUK1 H1-0 H1-10 H1-2 H2AX H2AZ1 H2BC5 H3-3A H3-3B H3-5 H3C2 HASPIN HAT1 HAUS7 HCAR2 HCAR3 HCFC1 HCK HDAC1 HDAC10 HDAC11 HDAC2 HDAC3 HDAC4 HDAC5 HDAC6 HDAC7 HDAC8 HDAC9 HDGF HDGFL1 HDGFL3 HEATR1 HELLS HGF HIF1A HIF1AN HINFP HIPK1 HIPK3 HIPK4 HIRA HJURP HK1 HK2 HK3 HKDC1 HLCS HLTF HLX HMG20B HMGA1 HMGA2 HMGB1 HMGB2 HMGCR HMGXB3 HNRNPC HNRNPK HNRNPU HORMAD1 HORMAD2 HPD HPN HPRT1 HR HRAS HRH1 HRH2 HRH4 HSD3B1 HSD3B2 HSF4 HSP90AA1 HSP90AB1 HSP90B1 HSPB8 HSPE1 HTR1A HTR1B HTR1D HTR1F HTR2A HTR2B HTR2C HTR3A HTR4 HTR5A HTR6 HTR7 HUNK HUS1 HUWE1 HYAL1 HYKK IDH1 IDH2 IDH3A IDH3B IDH3G IDNK IFNA21 IFNA4 IFNAR1 IFNAR2 IFNGR1 IFNGR2 IGF1R IGF2R IGHMBP2 IKBKB IKBKE IKBKG IKZF1 IL11RA IL12B IL1A IL1B IL1R1 IL1R2 IL23A IL2RA IL2RB IL2RG IL4I1 IL6R IL7R ILK IMPDH1 IMPDH2 ING1 ING2 ING3 ING4 ING5 INHBA INO80 INO80B INO80C INO80D INSL5 INSR INSRR INTS12 INTS4 INTS9 IP6K1 IP6K2 IP6K3 IPMK IPPK IQGAP2 IRAK1 IRAK2 IRAK3 IRAK4 IRF4 IRS1 IRS2 ITGA2B ITGA4 ITGAL ITGB3 ITGB3BP ITK ITPK1 ITPKA ITPKB ITPKC IZUMO2 JADE1 JADE2 JADE3 JAK1 JAK2 JAK3 JAKMIP2 JARID2 JAZF1 JMJD1C JMJD4 JMJD6 JMJD7 JUN JUP KALRN KAT2A KAT2B KAT5 KAT6A KAT6B KAT7 KAT8 KATNA1 KCNA1 KCNE1 KCNH1 KCNH2 KCNH3 KCNH4 KCNH5 KCNH8 KCNJ1 KCNJ11 KCNJ12 KCNJ8 KCNK2 KCNMA1 KCNQ1 KDM1A KDM1B KDM2A KDM2B KDM3A KDM3B KDM4A KDM4B KDM4C KDM4D KDM5A KDM5B KDM5C KDM5D KDM6A KDM8 KDR KEAP1 KHK KICS2 KIDINS220 KIT KLF4 KLHL6 KLK1 KLK5 KMT2A KMT2B KMT2C KMT2D KMT5A KMT5B KMT5C KNDC1 KPNB1 KRAS KRT73 KRTAP10-1 KSR1 L3MBTL1 L3MBTL2 L3MBTL3 L3MBTL4 LATS1 LATS2 LBR LCK LDB1 LDHA LDHB LDHC LEF1 LHCGR LIAS LIFR LIG1 LIG3 LIG4 LIMK1 LIMK2 LIN9 LIPF LMO1 LMTK1 LMTK2 LMTK3 LOXL2 LRGUK LRP1B LRRK1 LRRK2 LSM11 LSM6 LTBP1 LTK LYN LYVE1 MAD2L2 MAGI1 MAGI3 MAK MAOA MAOB MAP2K1 MAP2K2 MAP2K3 MAP2K4 MAP2K5 MAP2K6 MAP2K7 MAP3K1 MAP3K10 MAP3K11 MAP3K12 MAP3K13 MAP3K19 MAP3K2 MAP3K20 MAP3K3 MAP3K4 MAP3K5 MAP3K6 MAP3K7 MAP3K8 MAP3K9 MAP4K1 MAP4K2 MAP4K3 MAP4K4 MAPK1 MAPK10 MAPK11 MAPK12 MAPK13 MAPK14 MAPK15 MAPK3 MAPK4 MAPK6 MAPK7 MAPK8 MAPK8IP1 MAPK9 MAPKAP1 MAPKAPK2 MAPKAPK3 MAPKAPK5 MARK1 MARK2 MARK3 MARK4 MAST1 MAST2 MAST3 MAST4 MASTL MATK MAU2 MBD1 MBD2 MBD3 MBD3L1 MBD3L2 MBD4 MBD5 MBD6 MBIP MBTD1 MC2R MCL1 MCM2 MCRS1 MDC1 MDM2 MDM4 MEA1 MEAF6 MECOM MECP2 MED12 MED4 MEF2B MELK MEN1 MERTK MET METTL3 MFRP MGAM MGMT MIER1 MINK1 MIS18A MIS18BP1 MITF MKNK1 MKNK2 MLH1 MLH3 MLKL MLLT1 MLLT10 MLLT3 MLLT6 MME MMP2 MMP3 MMP9 MMS19 MN1 MNAT1 MOB1B MOK MORF4L1 MORF4L2 MOS MPG MPHOSPH8 MPL MPP1 MPP2 MPP3 MRE11 MRM3 MRPS31 MS4A1 MSH2 MSH3 MSH5 MSH6 MSL3 MST1 MST1R MT3 MTA1 MTA2 MTA3 MTF2 MTNR1A MTNR1B MTOR MUC1 MUS81 MUSK MUTYH MVD MVK MXRA5 MYB MYBL1 MYBL2 MYC MYCL MYCN MYD88 MYLK MYLK2 MYLK3 MYLK4 MYO18A MYO1F MYO3A MYO3B MYOCD MYSM1 MYT1 MYT1L N4BP2 NAA10 NAA30 NAA40 NABP2 NACA NADK NAGK NAGS NANOG NAP1L2 NAP1L3 NAP1L4 NAP1L5 NBN NCAPD2 NCAPD3 NCAPG NCAPG2 NCAPH NCOA1 NCOA2 NCOA3 NCOA6 NCOR1 NCOR2 NDUFA9 NDUFB10 NEDD8 NEDD9 NEIL1 NEIL2 NEIL3 NEK1 NEK10 NEK11 NEK2 NEK3 NEK4 NEK5 NEK6 NEK7 NEK8 NEK9 NF1 NF2 NFE2L2 NFE2L3 NFKB1 NFKB2 NFKBIA NFRKB NFX1 NHEJ1 NIM1K NIPBL NKX2-1 NLK NME1 NME2 NME3 NME4 NME5 NME6 NME7 NME8 NME9 NMRK1 NMRK2 NMT2 NOL9 NOS3 NOTCH1 NOTCH2 NOTCH3 NOTCH4 NPC1L1 NPFFR2 NPM1 NPM2 NPM3 NPR1 NPR2 NPR3 NPRL2 NPTXR NQO1 NQO2 NR3C1 NR3C2 NRAS NRBP1 NRBP2 NRG2 NRP1 NRP2 NSD1 NSD2 NSD3 NSMCE1 NT5C2 NT5E NTHL1 NTRK1 NTRK2 NTRK3 NUAK1 NUAK2 NUDT1 NUDT21 NUP133 NUP205 NUP50 NUP93 NUP98 OBSCN OFD1 OGA OGG1 OGT OIP5 OLIG2 OPRD1 OPRK1 OPRM1 ORC1 OSR1 OTC OTUB1 OXSR1 OXT OXTR P2RY12 PABPN1 PACSIN1 PACSIN2 PADI1 PADI2 PADI3 PADI4 PAF1 PAH PAK1 PAK2 PAK3 PAK4 PAK5 PAK6 PALB2 PALM2AKAP2 PAN3 PANK1 PANK2 PANK3 PANK4 PAPSS1 PAPSS2 PARP1 PARP10 PARP11 PARP12 PARP14 PARP15 PARP16 PARP2 PARP3 PARP4 PARP8 PARP9 PARS2 PASK PATZ1 PAX5 PAX8 PAXIP1 PBK PBRM1 PCBP1 PCGF1 PCGF2 PCK1 PCK2 PCNA PCYOX1 PDE10A PDE3A PDE4A PDE4B PDE4C PDE4D PDE5A PDE6H PDE7A PDE7B PDGFRA PDGFRB PDGFRL PDIK1L PDK1 PDK2 PDK3 PDK4 PDPK1 PDS5B PDSS2 PDX1 PDXK PEAK1 PER1 PER2 PFKFB1 PFKFB2 PFKFB3 PFKFB4 PFKL PFKM PFKP PGA3 PGAM1 PGAM2 PGD PGK1 PGK2 PGM2L1 PGR PHB1 PHC1 PHC3 PHF1 PHF10 PHF11 PHF12 PHF13 PHF14 PHF19 PHF2 PHF20 PHF21A PHF21B PHF23 PHF3 PHF5A PHF6 PHF7 PHF8 PHGDH PHIP PHKA1 PHKA2 PHKB PHKG1 PHKG2 PHRF1 PI4K2A PI4K2B PI4KA PI4KB PIK3C2A PIK3C2B PIK3C2G PIK3C3 PIK3CA PIK3CB PIK3CD PIK3CG PIK3IP1 PIK3R1 PIK3R2 PIK3R3 PIK3R4 PIK3R5 PIKFYVE PIM1 PIM2 PIM3 PIN1 PINK1 PIP4K2A PIP4K2B PIP4K2C PIP5K1A PIP5K1B PIP5K1C PIP5KL1 PKDCC PKIG PKLR PKM PKMYT1 PKN1 PKN2 PKN3 PLA2G4A PLAC1 PLAT PLAU PLEKHA4 PLG PLIN3 PLK1 PLK2 PLK3 PLK4 PLK5 PLRG1 PML PMS1 PMS2 PMVK PNCK PNKP PNLIP PNMA8A POLA1 POLA2 POLB POLD1 POLD2 POLD3 POLD4 POLE POLE2 POLE3 POLE4 POLG POLH POLI POLK POLL POLM POLN POLQ POLR2A POLR2B POLR2C POLR2D POLR2E POLR2F POLR2G POLR2H POLR2I POLR2J POLR2K POLR2L POLR3D POU5F1 PPARA PPARD PPARG PPARGC1A PPIP5K1 PPIP5K2 PPM1F PPOX PPP1R13L PPP2CA PPP2R1A PPP2R1B PPP2R5A PPP2R5B PPP2R5C PPP2R5D PPP2R5E PPP3R2 PPP4C PRAG1 PRDM1 PRDM10 PRDM11 PRDM12 PRDM13 PRDM14 PRDM15 PRDM16 PRDM2 PRDM4 PRDM5 PRDM6 PRDM7 PRDM8 PRDM9 PRKAA1 PRKAA2 PRKAB1 PRKAB2 PRKACA PRKACB PRKACG PRKAG1 PRKAG2 PRKAG3 PRKAR1A PRKAR1B PRKAR2A PRKAR2B PRKCA PRKCB PRKCD PRKCE PRKCG PRKCH PRKCI PRKCQ PRKCZ PRKD1 PRKD2 PRKD3 PRKG1 PRKG2 PRKRA PRKX PRMT1 PRMT2 PRMT3 PRMT5 PRMT6 PRMT7 PRMT8 PROC PROS1 PROZ PRP4K PRPF3 PRPF31 PRPF38A PRPF8 PRPS1 PRPS1L1 PRPS2 PRSS23 PRUNE1 PRX PSIP1 PSKH1 PSKH2 PSMA1 PSMA2 PSMA3 PSMA6 PSMB1 PSMB2 PSMB3 PSMB5 PSMB7 PSMC1 PSMC4 PSMD1 PSMD2 PSTK PTCH1 PTEN PTGER1 PTGER2 PTGER3 PTGER4 PTGFR PTGIR PTGIS PTGS1 PTGS2 PTH1R PTK2 PTK2B PTK6 PTK7 PTPN1 PTPN11 PTPN14 PTPN4 PTPRT PWWP2B PXK PYGO1 PYGO2 PYROXD2 RAC1 RAD1 RAD17 RAD18 RAD21 RAD23A RAD23B RAD50 RAD51 RAD51AP1 RAD51B RAD51C RAD51D RAD52 RAD54B RAD54L RAD9A RAF1 RAG1 RAI1 RALA RALB RAMP1 RAMP2 RAMP3 RARA RARB RARG RARRES1 RB1 RBBP4 RBBP5 RBBP6 RBBP7 RBBP8 RBKS RBM14 RBMX RBMXL2 RBP1 RCOR1 RCOR2 RCOR3 RDH8 RDM1 RECQL RECQL5 REL RELA RELB RELN REN RERE REST RET REV1 REV3L REXO1 RFC2 RFC3 RFC4 RFC5 RFK RFX5 RGN RHOA RICTOR RIMS1 RING1 RIOK1 RIOK2 RIOK3 RIOX2 RIPK1 RIPK2 RIPK3 RIPK4 RNASEL RNF17 RNF2 RNF20 RNF40 RNF43 RNF8 RNMT ROCK1 ROCK2 ROR1 ROR2 RORA ROS1 RP2 RPA1 RPA2 RPA3 RPA4 RPAIN RPIA RPL22 RPL5 RPS27A RPS6KA1 RPS6KA2 RPS6KA3 RPS6KA4 RPS6KA5 RPS6KA6 RPS6KB1 RPS6KB2 RPS6KC1 RPS6KL1 RPTOR RRM1 RSF1 RSL1D1 RUNX1 RUNX1T1 RUVBL1 RUVBL2 RXRA RXRB RXRG RYR1 S1PR1 SALL1 SAP130 SAP30 SAT1 SAT2 SATB1 SATL1 SBK1 SBK2 SCG2 SCMH1 SCML2 SCN10A SCN11A SCN1A SCN2A SCN4A SCN5A SCN9A SCNN1A SCNN1B SCNN1D SCNN1G SCTR SCYL1 SCYL2 SCYL3 SDHA SEPHS1 SEPHS2 SERPINA6 SERPINC1 SERPIND1 SET SETBP1 SETD1A SETD1B SETD2 SETD3 SETD4 SETD5 SETD6 SETD7 SETDB1 SETDB2 SETMAR SETX SF3B1 SFMBT1 SFMBT2 SGF29 SGK1 SGK2 SGK3 SGMS1 SGMS2 SGO1 SGO2 SH3KBP1 SH3TC2 SHC1 SHMT2 SHPK SHPRH SI SIGMAR1 SIK1 SIK2 SIK3 SIN3A SIN3B SIRT1 SIRT2 SIRT3 SIRT4 SIRT5 SIRT6 SIRT7 SKP2 SLC12A1 SLC12A2 SLC12A3 SLC12A4 SLC12A5 SLC16A1 SLC16A3 SLC16A4 SLC16A7 SLC18A2 SLC22A11 SLC22A12 SLC22A8 SLC25A1 SLC26A3 SLC29A1 SLC2A1 SLC2A2 SLC2A3 SLC2A5 SLC6A1 SLC6A2 SLC6A3 SLC6A4 SLK SMAD1 SMAD2 SMAD3 SMAD4 SMAD6 SMAD7 SMAD9 SMARCA1 SMARCA2 SMARCA4 SMARCA5 SMARCAD1 SMARCAL1 SMARCB1 SMARCC1 SMARCC2 SMARCD1 SMARCD2 SMARCE1 SMC1A SMC1B SMC2 SMC3 SMC4 SMG1 SMNDC1 SMO SMOX SMUG1 SMYD1 SMYD2 SMYD3 SMYD4 SMYD5 SNAI1 SNAI2 SNAP25 SNAPC4 SNCA SND1 SNRK SNRNP200 SNU13 SOCS1 SOD1 SOS1 SOS2 SOX10 SOX17 SOX2 SOX9 SP100 SP110 SP140 SPEF2 SPEG SPEN SPHK1 SPHK2 SPI1 SPOP SQLE SQSTM1 SRC SRCAP SRD5A1 SRD5A3 SRMS SRPK1 SRPK2 SRPK3 SRRM2 SRSF2 SRSF6 SRSF7 SS18 SSTR1 SSTR5 ST18 STAG1 STAG2 STAG3 STAT1 STAT2 STAT3 STAT4 STAT5A STAT5B STAT6 STK10 STK11 STK16 STK17A STK17B STK24 STK25 STK26 STK3 STK31 STK32A STK32B STK32C STK33 STK35 STK36 STK38 STK38L STK39 STK4 STK40 STKLD1 STPG4 STRADA STRADB STRAP STYK1 SUDS3 SUFU SUMO1 SUPT20H SUPT3H SUPT5H SUPT7L SUV39H1 SUV39H2 SUZ12 SYK SYT2 SYT4 TAB2 TACR1 TADA2A TADA3 TAF1 TAF10 TAF12 TAF1L TAF2 TAF3 TAF4 TAF5 TAF5L TAF6 TAF6L TAF7 TAF8 TAF9 TALDO1 TAOK1 TAOK2 TAOK3 TARBP1 TBCK TBK1 TBL1X TBL1XR1 TBX3 TCEA1 TCEA2 TCEAL1 TCEAL8 TCF19 TCF20 TCF3 TCF7 TCF7L1 TCF7L2 TDG TDP1 TDRD3 TDRD6 TDRD7 TDRD9 TEC TEK TENT4B TENT5C TERF1 TERF2 TERF2IP TERT TESK1 TESK2 TET1 TET2 TEX14 TGFA TGFB1 TGFB2 TGFBR1 TGFBR2 TGFBR3 TH THAP11 THAP12 THNSL1 THRA THRB THUMPD2 TIE1 TJP2 TK1 TK2 TKFC TKT TLK1 TLK2 TLR4 TLR7 TMPRSS2 TNF TNFAIP3 TNFRSF14 TNFSF11 TNIK TNK1 TNK2 TNNC1 TNNI3K TNNT1 TNP1 TOP1 TOP1MT TOP2A TOPBP1 TP53 TP53BP1 TP53RK TP73 TPH1 TPK1 TPO TRA2B TRDMT1 TRERF1 TREX2 TRIB1 TRIB2 TRIB3 TRIM16 TRIM24 TRIM27 TRIM28 TRIM33 TRIO TRIP12 TRPA1 TRPM6 TRPM7 TRPM8 TRPV3 TRRAP TSC1 TSC2 TSHR TSHZ2 TSHZ3 TSPO TSSK1B TSSK2 TSSK3 TSSK4 TSSK6 TTBK1 TTBK2 TTF2 TTK TTN TUBB1 TUBB2A TUBD1 TWIST1 TXK TXNRD1 TYK2 TYMS TYRO3 TYW1 TYW5 U2AF1 U2AF1L4 U2AF2 UBA52 UBAP2L UBE2A UBE2B UBE2E1 UBE2I UBE2N UBE2T UBE2V1 UBE2V2 UBR2 UCHL5 UCK1 UCK2 UCKL1 UGCG UGT1A1 UGT1A10 UHMK1 UHRF2 ULK1 ULK2 ULK3 ULK4 UNG UPF1 UQCR10 USP1 USP16 USP21 USP22 USP3 USP9X UVRAG VAMP1 VAMP2 VCP VDR VEGFA VEGFB VEZF1 VHL VKORC1 VKORC1L1 VPS72 VPS8 VRK1 VRK2 VRK3 WASL WDHD1 WDR48 WDR5 WDR82 WDR83 WEE1 WEE2 WFDC5 WFDC9 WHR1 WNK1 WNK3 WNK4 WRN WRNIP1 WT1 XAB2 XAGE2 XDH XIAP XPA XPC XPO1 XRCC1 XRCC2 XRCC3 XRCC4 XRCC5 XRCC6 XYLB YAP1 YEATS2 YEATS4 YES1 YWHAZ YY1 ZAP70 ZBTB16 ZBTB2 ZBTB32 ZBTB33 ZBTB7B ZCCHC13 ZCWPW1 ZEB1 ZHX1 ZKSCAN2 ZMYND11 ZMYND8 ZNF195 ZNF217 ZNF335 ZNF524 ZNF546 ZNF584 ZNF648 ZNF653 ZNF703 ZRANB3 ZSWIM2 ZSWIM4 ZZZ3

Column: NIHMS1760956-supplement-4.xlsx-E_-_RSA_CHK1i_sensitizer-Pa16C_CHK1i_-_ERKsub_Screen_28_days
Caption: was generated for these analyses. CRISPR-Cas9 RSA and LogP values can be found in **Table S3**
Genes (1213): AAK1 ABCC1 ABI1 ABI2 ABL1 ABL2 ABLIM3 ACACA ACD ACIN1 ADAM17 ADAM22 ADAR ADCY6 ADD1 ADD3 ADRM1 AEBP1 AFAP1 AFDN AFF4 AGAP1 AGFG1 AHCTF1 AHDC1 AHNAK AHNAK2 AKAP1 AKAP10 AKAP11 AKAP12 AKAP13 AKT1 AKT1S1 ALDOA ALOX5 ALPK1 AMFR AMOTL1 AMPH ANAPC1 ANK2 ANKRD27 ANKS1A ANKZF1 ANP32A AP1AR AP3D1 APBB1 API5 APPL1 AR AREL1 ARFGAP1 ARFGAP2 ARFGAP3 ARFGEF1 ARFGEF2 ARHGAP12 ARHGAP17 ARHGAP21 ARHGAP26 ARHGAP29 ARHGAP31 ARHGAP32 ARHGAP35 ARHGAP5 ARHGEF1 ARHGEF11 ARHGEF12 ARHGEF17 ARHGEF18 ARHGEF2 ARHGEF26 ARHGEF40 ARHGEF7 ARID1A ARID5B ARL6IP6 ARRB1 ARRB2 ASB2 ASPSCR1 ATAD2 ATF2 ATG16L1 ATG2B ATG9A ATL1 ATP1A1 ATR ATRX ATXN2 ATXN2L AUP1 BAD BAG3 BAIAP2 BLTP1 BPHL BRD8 CALD1 CAMSAP1 CARMIL1 CAVIN1 CCAR2 CEP131 CEP170 CEP170B CEP43 CEP55 CGNL1 CHAF1A CHAF1B CHAMP1 CHD1 CHD7 CHEK1 CHMP4C CIC CIITA CITED2 CLASP1 CLASP2 CLCC1 CLINT1 CLN3 CLN6 CLNS1A CNOT12 CNOT2 CNOT4 COBL COPA COPS6 CPEB4 CPSF6 CRACD CREBBP CREM CRTC2 CRTC3 CRY1 CRY2 CRYAA CRYAB CRYBG1 CSNK1A1 CSNK2A1 CSPG4 CTDSPL2 CTNNB1 CTNND1 CTTN CTTNBP2NL CUL4A CUX1 DAB2IP DAPK1 DAZAP1 DBNL DCAF1 DCAF10 DCAF6 DCBLD2 DCC DCP1A DDHD1 DDI2 DDX10 DDX17 DDX20 DDX23 DDX24 DDX42 DDX47 DDX51 DEAF1 DENND1A DENND4A DENND4C DHX16 DHX36 DHX8 DIAPH1 DIDO1 DISP2 DLG2 DLG4 DLG5 DLGAP4 DLGAP5 DNAJC30 DNAJC5 DNM1L DNMT1 DOCK1 DOCK5 DPYSL3 DSP DST DSTN DTL DUS3L DUSP1 DUSP16 DUSP5 DUSP6 DYNC1H1 DYNC1I2 DYNC1LI1 DYRK1B E2F4 ECPAS EDC3 EDC4 EEF1A1 EEF2K EFHD2 EFNB3 EGFR EHBP1 EHBP1L1 EIF2AK2 EIF2AK4 EIF2B4 EIF2B5 EIF2S1 EIF3A EIF3G EIF4B EIF4E EIF4EBP1 EIF4ENIF1 EIF4G1 EIF4G2 EIF4G3 EIF5B ELK1 ELK4 EMD EML3 EMSY ENO1 EP300 EPB41L1 EPB41L2 EPHA2 EPN1 EPS15 EPS15L1 EPS8 ERBB2 ERBIN ERC1 ERF ERG ESF1 ESPL1 ESR1 ESR2 ESS2 ETS1 ETS2 ETV1 ETV3 ETV6 EWSR1 EXOC4 EXOC7 EXPH5 FAF1 FAM117A FASN FBL FBXW7 FGFR1 FHOD1 FIP1L1 FKBP15 FLII FLNA FLNB FMNL2 FNBP1L FOS FOSL2 FOXK1 FOXK2 FOXO1 FOXO3 FRYL FSTL1 FTSJ3 FUNDC2 GAB1 GAB2 GABRA1 GAPVD1 GARRE1 GAS2L1 GATA1 GATA4 GATA6 GATAD2A GATAD2B GBF1 GCLC GFPT1 GGT7 GIGYF1 GIGYF2 GIT1 GJA1 GLCCI1 GLI2 GMIP GOLGA4 GOLGA5 GORASP1 GORASP2 GPATCH8 GPBP1 GPBP1L1 GPHN GPN1 GPR143 GPRIN1 GPSM1 GRB10 GRK2 GRWD1 GSK3B GTF2F1 GTF2I GTPBP1 GTPBP4 GTSE1 H3-3A H3-3B H3C1 H3C10 H3C11 H3C12 H3C2 H3C3 H3C4 H3C6 H3C7 H3C8 HAUS6 HCFC1 HDAC6 HDAC7 HDGF HDGFL2 HECTD1 HECTD4 HERC1 HERC2 HID1 HIF1A HIRA HMG20A HMGA1 HMGN5 HNF4A HNRNPC HNRNPD HNRNPH1 HNRNPH2 HNRNPK HRAS HSF1 HSPA4 HSPB1 HSPB8 HSPH1 HTT HUWE1 IARS1 IER3 IFT43 IFT88 IGF2BP3 IGF2R IL2RB ILKAP INCENP ING5 INPP5D INTS1 INTS10 INTS3 IRAK1 IRF2BP1 IRF2BP2 IRF2BPL IRF3 IRS1 IRS2 IRX2 ISCU ITGB4 ITPKB ITPR1 ITPRID2 IWS1 JAK2 JPT1 JPT2 JUN JUNB JUND JUP KANK1 KANK2 KANSL1 KARS1 KAT6A KAT7 KCND2 KCNJ11 KDM2A KDM2B KDM3B KHDRBS1 KIAA0753 KIAA0930 KIAA1671 KIF18B KIF20A KIF4A KIF5B KIFC1 KLC1 KLC4 KLF4 KLF8 KMT2A KMT2B KMT2D KPNA2 KRAS KRT18 KRT19 KRT8 KSR1 L1CAM LAD1 LARP1 LARP4B LARP7 LASP1 LAT LBH LCK LCP1 LENG1 LIFR LIMA1 LIMCH1 LIN54 LIPE LMNA LMNB1 LMNB2 LMO7 LOC102724652 LRCH3 LRP6 LRRC41 LRRFIP1 LSM14A LSR LUC7L2 LUC7L3 LYL1 MACF1 MAFA MAGEA11 MAGED2 MAP1A MAP1B MAP2 MAP2K1 MAP2K2 MAP2K4 MAP3K20 MAP3K3 MAP4 MAP4K4 MAP7 MAP7D1 MAPK1 MAPK14 MAPK1IP1L MAPK3 MAPK7 MAPKAPK2 MAPKAPK5 MAPRE1 MAPT MARCKS MARK2 MARK3 MAST1 MAST2 MAST3 MAST4 MAT2B MATR3 MAVS MAX MAZ MBD3 MBD4 MBP MCL1 MCM2 MCM3 MCRIP1 MCRS1 MCTS1 MDC1 MED1 MED14 MEF2D MEPCE METTL3 MFN1 MGA MICAL3 MICALL1 MIEF1 MIER1 MINDY1 MITF MKI67 MKNK1 MORC2 MPRIP MPZL1 MRGBP MRTFA MRTFB MSH6 MTA1 MTDH MTMR2 MTMR6 MTUS1 MYB MYBBP1A MYC MYCBP2 MYL12A MYLK MYO18A MYO1C MYO1E MYO9B MYOCD MZF1 NAA30 NAB1 NAB2 NAP1L1 NAP1L4 NAV1 NCAPD2 NCBP1 NCF1 NCF2 NCK1 NCOA1 NCOA2 NCOA6 NCOA7 NCOR2 NDE1 NDEL1 NDRG1 NDRG2 NDRG3 NEBL NEDD4L NEFL NEK4 NEK9 NELFA NELFE NEMF NES NET1 NEUROD1 NF1 NFAT5 NFATC1 NFATC4 NFIC NFX1 NHERF1 NHSL1 NHSL3 NIBAN1 NIBAN2 NID1 NIFK NIPBL NKAP NMD3 NONO NOP16 NOP56 NOS1AP NOS2 NOS3 NOX5 NOXA1 NPAT NPM1 NR0B2 NR2C1 NR3C1 NR4A1 NR4A2 NR5A1 NRAS NRIP1 NSD3 NSFL1C NSMF NSUN2 NT5C NUCB1 NUCKS1 NUDC NUFIP2 NUMA1 NUP107 NUP133 NUP153 NUP188 NUP210 NUP214 NUP35 NUP42 NUP50 NUP98 OGA OGFR OPTN OSBP OSBPL10 OSBPL11 OSBPL8 OSTF1 OSTM1 OTUD4 OTUD5 OXR1 PABIR1 PABIR2 PABPN1 PAICS PAK1 PAK2 PAK4 PALLD PALM2AKAP2 PAN2 PANK2 PAPOLA PARD3 PARD3B PARG PARP1 PARVA PBX2 PCBP1 PCBP2 PCF11 PCIF1 PCNP PCNT PCNX3 PCYT1A PDAP1 PDCD4 PDE3B PDE4B PDE4C PDE4D PDE6G PDIA6 PDLIM1 PDLIM4 PDLIM5 PDLIM7 PDS5B PDX1 PDXDC1 PEA15 PELP1 PFKFB2 PFKP PGK1 PGR PGRMC2 PHACTR2 PHAX PHC1 PHC3 PHF14 PHF2 PHF20L1 PHF3 PHF6 PHIP PHLDB1 PHLDB2 PHOX2A PHRF1 PI4K2A PIAS1 PIK3C2A PIK3R2 PIK3R4 PIP4P1 PIP4P2 PIP5K1C PITPNM1 PKM PKN2 PKP2 PKP3 PLA2G4A PLCB1 PLCG1 PLEC PLEKHA3 PLEKHA7 PLEKHG3 PLEKHM1 PML PNISR PNN POF1B POGZ POLR1F POLR2A POLR2M POM121 POM121C POU5F1 PPARG PPFIA3 PPFIBP1 PPIG PPIP5K2 PPP1R10 PPP1R12A PPP1R12C PPP1R13L PPP1R14B PPP1R18 PPP1R1A PPP1R2 PPP1R9B PPP2R3A PPP2R5D PPP6R1 PPP6R2 PPP6R3 PPRC1 PRCC PRDM2 PRDX6 PRKACA PRKAR2A PRKCA PRKD1 PRKD2 PRP4K PRPF38A PRPF38B PRRC2A PRRC2B PRRC2C PSIP1 PSMA5 PSMC3 PSMD1 PSME3 PTDSS1 PTGFRN PTK2 PTPDC1 PTPN11 PTPN12 PTPN13 PTPN7 PTPRR PTTG1 PUM1 PUM2 PURB PXN PYGL RAB11A RAB3GAP1 RAB5A RABEP1 RABGAP1L RAC1 RACGAP1 RAD18 RAD23A RAD23B RAF1 RAI1 RAI14 RALBP1 RALGAPA1 RAMAC RANBP1 RANBP2 RANBP3 RANGAP1 RAP1GAP RAPGEF2 RAPGEF5 RAPH1 RARG RAVER1 RB1 RB1CC1 RBBP6 RBFOX2 RBM14 RBM14-RBM4 RBM15 RBM15B RBM17 RBPMS RC3H2 RCAN1 RCOR1 RELL1 REPS1 RERE REXO1 RFC1 RFX1 RFX7 RGPD3 RGS19 RHOA RICTOR RIF1 RIMS1 RIPOR1 RNF113A RNF126 RNF214 RNF216 RNPS1 ROCK2 RORA RPA2 RPAP1 RPLP1 RPLP2 RPP30 RPRD2 RPS10 RPS20 RPS27 RPS3 RPS6 RPS6KA1 RPS6KA3 RPS6KA5 RPS6KB1 RPS6KB2 RPS7 RPTOR RPUSD2 RRAGC RRAS RRAS2 RRN3 RRP1B RSF1 RSPH3 RSRC2 RTKN RTN4 RUNX1 RUNX2 RXRA SACK1B SAE1 SAFB SAFB2 SAMD1 SAMD4B SAP130 SART1 SASH1 SATB2 SCAF11 SCAF4 SCAMP3 SCML2 SCNN1B SCNN1G SCRIB SCYL1 SCYL2 SEC16A SEC22B SELENON SEMA4B SEMA4C SENP7 SERBP1 SETD2 SF3A1 SF3B1 SF3B2 SFSWAP SGTA SGTB SH2B1 SH2B3 SH2D4A SH3BP1 SH3PXD2A SHARPIN SHC1 SHROOM1 SHROOM3 SHTN1 SIPA1 SIPA1L1 SIPA1L2 SKA3 SKIC2 SLC20A1 SLC4A1AP SLC4A2 SLC4A7 SLC6A3 SLC6A4 SLC7A11 SLC9A1 SLK SLTM SLX9 SMAD1 SMAD2 SMAD3 SMAD4 SMAP2 SMARCA4 SMARCA5 SMARCC2 SMC4 SMG8 SNAI1 SNAI2 SNED1 SNTB1 SNX17 SNX2 SNX4 SON SORBS3 SOS1 SOWAHC SOX5 SP1 SP3 SPAG9 SPART SPATS2 SPECC1 SPECC1L SPEN SPG11 SPHK1 SPHK2 SPTBN1 SPTY2D1 SQSTM1 SRCAP SREBF1 SREBF2 SREK1 SRPK2 SRRM1 SRRM2 SRSF1 SRSF11 SRSF2 SRSF6 SSB SSBP3 SSBP4 STAR STARD13 STAT1 STAT3 STAT5A STAU2 STIM1 STIM2 STK10 STK11IP STK24 STK26 STMN1 STMN2 STMN3 STRIP1 STRN3 STRN4 STX12 STXBP1 STXBP4 SUB1 SUGP1 SULT4A1 SUN2 SUPT16H SUPT5H SUPV3L1 SVIL SYAP1 SYMPK SYN1 SYN3 SYNRG TAB1 TACC1 TACC3 TAF15 TAL1 TAL2 TANC1 TAOK1 TBC1D1 TBC1D10B TBC1D16 TBC1D22B TBC1D23 TBC1D4 TBC1D5 TBC1D9B TCEA1 TCF12 TCF20 TCF3 TCOF1 TCP1 TEAD3 TERF2 TERF2IP TEX10 TEX2 TFAP4 TFG TFPI TGFB1I1 TGIF1 TGS1 TH THOC5 THRAP3 THRB TINF2 TJAP1 TJP1 TJP2 TMEM115 TMEM131 TMEM230 TMF1 TNFRSF1A TNIK TNRC6A TNRC6B TNS3 TOB1 TOM1 TOM1L1 TOMM22 TOMM34 TOP2A TOP2B TOR1AIP1 TOR4A TP53 TP53BP1 TP53BP2 TPD52L2 TPPP TPR TPX2 TRA2A TRAF2 TRIM2 TRIM28 TRIM33 TRIM56 TRIOBP TRIP12 TRPV2 TRRAP TSC2 TSC22D4 TTC28 TTC39B TTK TTYH3 TVP23B TWIST1 TXLNA TXLNG U2SURP UBAP2L UBE2J1 UBE4B UBN1 UBR4 UBR5 UBTF UBXN4 UFD1 UNC93B1 UNG URI1 USP15 USP32 USP36 USP37 USP47 VANGL1 VCPIP1 VIM VIPAS39 VPS13D VPS51 VRK3 WASF1 WASF2 WASHC2A WASL WDR20 WDR44 WDR62 WFS1 WIZ WNK1 WRAP53 WRNIP1 WWC1 WWC3 XBP1 XPO4 XRN2 YAP1 YBX3 YTHDC1 YTHDC2 YTHDF2 YWHAZ YY1 ZBTB1 ZBTB21 ZC3H11A ZC3H13 ZC3H14 ZC3H4 ZC3HAV1 ZC3HC1 ZCCHC8 ZEB1 ZFC3H1 ZFP36 ZFP36L1 ZFP36L2 ZFR ZFYVE16 ZKSCAN1 ZMYM2 ZNF106 ZNF148 ZNF2 ZNF24 ZNF280C ZNF281 ZNF462 ZNF503 ZNF513 ZNF579 ZNF609 ZNF638 ZSWIM8 ZYX ZZEF1

Column: NIHMS1760956-supplement-3.xlsx-A_-_DDR_genes_enrichment-external_gene_name
Caption: (Bryant et al., 2019, PRJEB25806). Unnormalized counts and differential gene expression statistics are in **Table S2**
Genes (821): AAAS ABCC1 ABL1 ABRAXAS1 ACD ACER2 ACTB ACTL6A ACTN4 ACTR2 ACTR3 ACTR5 ACTR8 ADAM11 ADPRS ADSL AEN AGPAT1 AHCY AKAP12 AKAP6 ALDH9A1 ANKRD1 ANKRD11 ANXA1 AP1G1 APBB1 APLF APPBP2 ARF1 ARID3A ARNT ARPC1A ARPC1B ARPC2 ARPC3 ARPC4 ARPC5 ASF1A ASMTL ATAD5 ATF2 ATF7 ATM ATOX1 ATP5ME ATP5MJ ATP6V0A1 ATP6V0B ATP7A ATR ATRIP ATRX AUNIP AURKA BABAM1 BABAM2 BAD BAG6 BAK1 BAP1 BARD1 BAX BCL2 BCL2L1 BCL2L11 BCL2L12 BCL2L2 BCL3 BCLAF1 BDH2 BID BLM BMI1 BNIP3L BOK BRCA1 BRCA2 BRCC3 BRIP1 BRSK1 BTG2 BTG3 C1QTNF6 CAB39 CABIN1 CALU CARM1 CASP2 CASP9 CBX1 CBX2 CBX3 CBX4 CBX5 CBX8 CCAR2 CCN2 CCNA2 CCNB1 CCNB1IP1 CCNC CCND1 CCNE1 CCNE2 CCNH CCNL2 CD44 CD74 CDC14B CDC25A CDC25C CDC5L CDCA7 CDIP1 CDK1 CDK2 CDK5RAP3 CDKN1A CDKN1B CDKN2D CEBPB CEBPG CENPS CENPX CEP63 CEPT1 CETN2 CFAP410 CGAS CHEK1 CHEK2 CIDEB CIRSR CKS2 CLSPN CLU CNOT1 CNOT10 CNOT11 CNOT12 CNOT3 CNOT4 CNOT6 CNOT6L CNOT7 CNOT8 CNOT9 COG6 COP1 COPB2 COPS2 COPS3 COPS4 COPS5 COPS6 COPS7A COPS7B COPS8 CRADD CREBBP CRIP1 CSDE1 CSNK1A1 CTCF CTDSPL CUL4A CUL4B CXADR CXCL2 CYB5A CYBRD1 CYCS CYP51A1 CYREN DAB2 DAXX DBT DCLRE1C DDB1 DDB2 DDIAS DDIT4 DDX11 DDX18 DDX39B DDX5 DEK DHX9 DIS3 DNA2 DNAJA1 DONSON DSC2 DTL DTX3L DUSP5 DYRK1A DYRK2 DYRK3 E2F1 E2F4 E2F7 E2F8 EEF1E1 EFNB1 EGFR EGR1 EID3 EIF3L EIF4A1 EIF4E ELF4 ELL3 EME1 EME2 EML4 ENTPD1 EP300 EP400 EPHA2 EPS8L1 ERCC1 ERCC4 ERCC5 ERCC6 ESCO2 ESD EXO1 EYA3 FAAP20 FADS1 FAM168A FANCB FANCM FBH1 FBLN1 FBXO31 FBXO5 FGF2 FGFR4 FIGNL1 FLOT1 FMR1 FN1 FNIP2 FOXM1 FOXN3 FOXO3 FOXO4 FUS FZR1 GADD45A GALNT2 GCLC GDF11 GEN1 GGA3 GIGYF2 GLRX GM2A GOLGA4 GOLPH3 GPD2 GPS1 GRB2 GTF3C4 GTSE1 H1-0 H1-2 H1-4 H2AC18 H2AC19 H2AC6 H2AJ H2AX H2AZ1 H2AZ2 H2BC11 H2BC12 H2BC15 H2BC17 H2BC21 H2BC26 H2BC5 H4C11 H4C14 H4C15 H4C16 H4C8 HBEGF HDAC10 HDAC7 HELB HELZ HERC2 HEXB HIBADH HIC1 HIPK1 HIPK2 HIRA HK1 HMGA1 HMGB1 HMOX1 HNMT HNRNPD HNRNPK HSD17B10 HSF1 HSF2 HTRA2 HUS1 ID1 IFI16 IFNGR1 IFNGR2 IGFBP3 IKBKE IL10RB IL11RA ING2 ING4 INO80 INO80B INO80C INO80D INO80E INPP1 IRF2 ISG15 ITGB5 ITGB8 ITPKB KAT5 KDM1A KDM4D KIF14 KIFC1 KLHDC3 KLHL15 KMT5A KRT13 LDHD LIG4 LIMS1 LINS1 LMNB1 LRBA LRP1 MAD2L2 MAGEF1 MAPK14 MARK3 MAST2 MCL1 MCRS1 MDC1 MDM2 MDM4 MET MGAT2 MIF MINK1 MITF MLH1 MLH3 MMS19 MND1 MOAP1 MOK MORF4L1 MPP3 MRE11 MRNIP MRPS11 MRPS26 MRPS35 MRPS9 MSH2 MSH3 MSH5 MSH6 MSX1 MSX2 MT1X MTA1 MUC1 MUS81 MYB MYC MYD88 MYO5B MYO6 NACC2 NBN NDC1 NDEL1 NDRG1 NDUFB6 NEK1 NET1 NFRKB NFYB NHEJ1 NKX3-1 NMT1 NOP53 NPAS2 NPLOC4 NRP2 NSD2 NSMCE1 NSMCE2 NSMCE3 NSMCE4A NUDT16 NUDT16L1 NUP107 NUP133 NUP153 NUP155 NUP160 NUP188 NUP205 NUP210 NUP214 NUP35 NUP37 NUP42 NUP43 NUP50 NUP54 NUP58 NUP62 NUP85 NUP88 NUP93 NUP98 OARD1 OAZ1 OGG1 OTUB1 PAFAH1B3 PALB2 PARP1 PARP2 PARP3 PARP9 PARPBP PAXIP1 PAXX PBX1 PCBP4 PCDH1 PCGF2 PCK2 PCLAF PCNA PCYT2 PDCD10 PDCD2 PDCD5 PDE4DIP PDGFRL PDHA1 PFN1 PHC1 PHC2 PHC3 PHF1 PHF20 PHF3 PHLDA1 PHLDA3 PIAS1 PIAS2 PIAS4 PIDD1 PIK3R1 PLK1 PLK2 PLK3 PMAIP1 PML PNKP POFUT1 POLB POLD1 POLD2 POLD3 POLD4 POLE POLE2 POLE3 POLE4 POLH POLI POLK POLL POLM POLQ POLR2A POLR2F POM121 POM121C POT1 PPA1 PPM1D PPP1R10 PPP2CA PPP3CA PPP4C PPP4R2 PRDX4 PRKAB1 PRKAB2 PRKACA PRKCD PRKD2 PRKDC PRMT1 PRPF19 PRSS23 PSMA1 PSMA2 PSMA3 PSMA4 PSMA5 PSMA6 PSMA7 PSMB1 PSMB10 PSMB2 PSMB3 PSMB4 PSMB5 PSMB6 PSMB7 PSMB8 PSMB9 PSMC1 PSMC2 PSMC3 PSMC3IP PSMC4 PSMC5 PSMC6 PSMD1 PSMD10 PSMD11 PSMD12 PSMD13 PSMD14 PSMD2 PSMD3 PSMD4 PSMD5 PSMD6 PSMD7 PSMD8 PSMD9 PSME1 PSME2 PSME3 PSME4 PSMF1 PTGER4 PTGFRN PTPN18 PTPRK PTTG1IP RAB11B RAB1B RAB2A RAB6A RAB7A RAB9A RABGGTB RAD1 RAD17 RAD18 RAD21 RAD23A RAD23B RAD50 RAD51 RAD51AP1 RAD51B RAD51C RAD51D RAD52 RAD54B RAD54L RAD9A RAD9B RAE1 RANBP2 RAP2A RB1 RBBP6 RBBP8 RBL1 RBL2 RBM3 RBM5 RBM6 RBX1 RCHY1 REC8 RECQL5 REV1 REV3L RFC1 RFC2 RFC3 RFC4 RFC5 RFWD3 RHNO1 RHOB RHOBTB3 RHOD RIF1 RIN2 RING1 RINT1 RMI1 RMI2 RNF138 RNF168 RNF169 RNF2 RNF8 RPA1 RPA2 RPA3 RPL26 RPL7A RPS27A RPS27L RPS3 RPS6KA3 RPS6KB1 RTEL1 RUFY3 RUVBL1 SAMHD1 SCD SCMH1 SEC13 SEC22A SEC23A SEH1L SEM1 SEMA3B SEMA4D SEMA7A SERPINB6 SESN2 SETD2 SETMAR SFN SGCB SHISA5 SHLD1 SHLD2 SHLD3 SIAH1 SIRT1 SIRT5 SKIL SLC31A2 SLC35B1 SLC9A6 SLF1 SLF2 SLX1B SLX4 SMARCAD1 SMARCAL1 SMC1A SMC3 SMC5 SMC6 SMCHD1 SMYD2 SNAI1 SNAI2 SNW1 SNX8 SOD1 SOX4 SP100 SP3 SPIDR SPIRE1 SPIRE2 SPRED1 SPRED2 SPRTN SSBP1 SSR3 STAG1 STAG2 STAT3 STAT5B SUMO1 SUMO2 SUMO3 SUOX SYF2 SYNC TAF10 TAF1C TAF9 TAF9B TAOK1 TAOK2 TAOK3 TBCA TCEA2 TCF7L2 TDG TDP1 TDP2 TERF1 TERF2 TERF2IP TEX19 TFAP4 TFDP1 TFDP2 TFIP11 TFPI2 TFPT TGFB3 THOC1 THOC5 TIA1 TIGAR TIMELESS TLE1 TMEM109 TMEM161A TNFRSF10B TNFRSF1A TOP2A TOP2B TOP3A TOP3B TOP6BL TOPBP1 TOPORS TP53 TP53BP1 TP73 TPM1 TPR TPT1 TRAF6 TREX1 TRIAP1 TRIM25 TRIM28 TRIM32 TRIP12 TRIP13 TWF1 TXNRD2 UBA52 UBA7 UBB UBC UBE2B UBE2I UBE2L6 UBE2N UBE2V2 UBN1 UBR2 UBR5 UFD1 UGCG UIMC1 USP1 USP10 USP28 USP43 USP47 VASP VCP VDAC3 VIM WAC WDR48 WDR70 WDR76 WEE1 WRAP53 WRN XPA XPC XRCC1 XRCC2 XRCC3 XRCC4 XRCC5 XRCC6 YJU2 YWHAB YWHAE YWHAG YWHAH YWHAQ YWHAZ YY1 ZBTB7A ZMPSTE24 ZNF385A
